Source: Rummagene, which extracts columns of genes from supplementary tables. Genes are given as human symbols even where the study used another organism, and not in the table's order.

Genes (1417): HNRNPM, PPA1, BLVRA, EIF4H, VCP, TSPYL5, COX5A, ZNF787, GATAD2A, TRIM2, PDCD6, PLEKHO1, PDS5B, GTF3C4, NOP58, GSTM3, ALDH18A1, MIER1, MAT2A, RBBP7, RPS27, CDC37, TARS2, SERPINB6, RPS5, PABPC1, HCFC1, ACACA, NAMPT, ERF, RFC1, MOGS, EIF6, PAFAH1B3, ERC1, DCAF13, GSPT1, ARCN1, OTUB1, ATP5F1A, HDGF, RPL7L1, LAP3, PSMB2, DDB1, RPL15, PIP5K1A, RBM39, POR, SP1, EIF3H, FECH, POLB, WDR1, PSMD1, ISOC1, CBR1, BZW2, ZNF580, MEST, NXT1, EIF2S1, HMGN1, USP8, SNRPA1, NOL7, HYOU1, RPL9, NHP2, RTCB, HK1, RPS24, MICU2, KIF11, PDS5A, RANGAP1, COPA, SRM, MYO1C, MRPL50, HEXIM1, NUP210, KIF2A, ESD, ELAC2, PFN1, SURF4, RACK1, NUMB, LAMC1, PSIP1, FASN, YWHAE, IPO4, SMCHD1, SF3A3, TUBB6, TSR3, H1-3, BAZ1A, HADHA, PQBP1, PRR12, DYNC1LI1, COPB1, PYM1, SRP68, MTPN, PAK2, PRDX5, TRAP1, ARPC1B, BAIAP2, PSMD14, NOLC1, GMPS, KHDRBS1, TCERG1, MRPL9, ALKBH5, GOLGA2, RRM2, CORO1B, MRPS7, XTBD1, DDX23, G3BP2, ABCF1, DNAJC8, CAMSAP2, HNRNPL, DDX49, RNMT, RPP38, PPM1G, CTSD, ARF6, CCT8, RTRAF, EPPK1, PNPT1, TIMM13, CGGBP1, GRB2, TAGLN2, TFAP2C, SKA2, YTHDC2, APTX, EIF3F, RRP9, PHGDH, RAMAC, ANXA5, CCAR2, CCT5, OBSL1, VARS1, CSE1L, DARS1, CUL2, RPS4X, YWHAG, TMEM214, ZRANB3, AP2B1, GEMIN4, USP3, CDYL, CPNE3, VBP1, PRKDC, MRPL55, BOP1, TNPO3, ZNF22, TK1, IBA57, RPL17, PARD6B, SPOUT1, PELO, JAK1, MRPS28, CHLSN, SUPT16H, PPP1R35, MRPL34, VEZF1, SRP19, MEPCE, PSMB3, LSG1, GNPDA1, SART1, RPS3A, ALDH7A1, ZBTB10, RPS17, CBX3, MRPL13, HNRNPA2B1, NACA, EXOSC2, SMARCA5, WHR1, DNAJC9, DDX28, PIAS1, SRSF7, SRSF3, TMA16, ATXN2L, XPO5, FBXL6, PGK1, LARP4B, USP7, TMOD3, HSPA9, GTF2E2, SRP54, CMSS1, TXNIP, PSMC2, RPL27, SF3B3, MSL2, CFAP20, NET1, EPB41L4B, CRK, DKC1, INPP4B, HSPB1, SLC25A13, WIZ, YY1, GTF2F2, DENND2D, SAE1, CAD, ISG20, EIF4A1, MRPL1, MRPL41, CCT2, SARNP, SERPINH1, ECPAS, MRPS9, RPL21, NT5DC1, MRPL4, MRPS2, SEC31A, PSMA1, RAB7A, ZC3H15, GADD45GIP1, RAB10, HNRNPR, DDX5, NXF1, FEN1, TTN, WARS1, NOB1, MICU1, KPNA4, HDGFL3, LSM4, MECP2, METTL15, EIF2A, HEATR3, MRPL24, MRPS34, PAK4, STAU1, LMNA, IDUA, MAZ, DCPH1, GSTO1, MALSU1, EEF1E1, GTF3C2, SFPQ, S100A11, DNAJA2, UBE2L3, SRPK2, FUS, SNRNP70, ATL3, MRFAP1, YWHAQ, PPIA, DBI, SPTBN1, HP1BP3, SLC3A2, HNRNPD, HADHB, NIBAN2, RPP40, FBP1, STIP1, TBL2, RFC4, TRIM3, RPP30, NPEPPS, ALDOC, TRMT2A, RSU1, RPL18A, MRPL22, PPIB, EHMT1, MACF1, MRPL38, ACTL6A, ZNF644, DNTTIP1, GAR1, PCBP1, FOXA1, MTIF3, PKM, IMP3, DUSP11, NUMBL, SRP9, TRPS1, TUBD1, CIRBP, POLR1G, ATXN2, TBC1D10B, PRR11, RARS1, NUFIP2, ZBTB7A, RECQL4, RPS14, ATP1A1, PRCP, MAP7D3, ERH, MCM6, ETFB, PSMC4, PDIA3, NARS1, POLR1C, PATZ1, HUWE1, OAT, SNRPE, HDAC2, CRABP2, HSD17B4, PDHA1, MTDH, ESPL1, TFG, YBX3, SP3, RUVBL1, SPIN1, CKMT1A, ETF1, NMT1, FAM120C, RPN1, JUNB, DDX39A, ACO2, FAM91A1, FBL, PUS7, RPL8, CALU, CYCS, HNRNPK, TXNDC5, RTN4, EIF4G2, SPR, ACLY, RRM1, GLB1, RPL23, HADH, MRPS11, MRPL54, PSMB4, RPL27A, TAF6L, HPRT1, FUBP1, SSBP1, RPL22, OGT, MPG, CTBP1, FH, SF3A2, DYNC1H1, FAM32A, EIF2S2, THAP11, TIMM44, GNA12, STARD10, GANAB, RRP1, GTPBP4, PPIH, MRPS30, HNRNPAB, UGGT1, TRIR, SKA3, CAPZB, POLR1E, ZNF281, BLM, CBX4, CBX8, RSBN1, CHID1, TSR1, OLA1, NOP16, IMMT, SSR4, RIOK2, LGALS1, DDX6, GNL3L, SLC25A3, FBXO28, DLG3, MCCC1, ATP6V1A, BUD31, UTP3, FAU, EEF1D, SRP72, PRRC2A, CBR3, PDIA6, TIMM50, H1-0, PLS3, LUC7L2, LTA4H, PRC1, DNAJC10, THYN1, IPO7, PARP2, ZNF444, BAG1, SMARCAL1, ALKBH2, DCTN1, HSPA5, NUDT21, ACAD9, CCNT1, LYAR, SGPL1, STK10, CLASP1, SKA1, PDIA4, MRPL28, VIPAS39, PES1, FOXK2, PSMC3, MIOS, JPH1, ZMYM2, MTHFD2, NOP9, DCXR, RIOX1, TDP2, HNRNPH1, TPD52, EWSR1, DHX37, PIK3R2, RNF138, POLRMT, MMS19, GATA3, SNRPD1, RFC2, FOXK1, DHCR7, THUMPD1, DENR, GTF3C3, GPI, SF3A1, PKP3, HNRNPUL2, TAF5, STAU2, E4F1, GOT1, ZNF768, CCDC86, MDH2, UBR4, CLTA, KPNA3, RPL7, EEF1A2, BCAP31, HSPA8, PCYT1A, RPL7A, CEP170B, NQO1, RCC1L, PNO1, SPTAN1, ILF2, POP1, CAMSAP3, USP39, PARK7, NAT10, AP2A1, DNAJA1, SNRPB2, PBDC1, MARK2, NUMA1, ERI1, TPD52L1, PCID2, NCAPG, FKBP4, TCP1, BRD2, RFC3, RACGAP1, KCMF1, PRKCSH, FHOD1, RPL6, CHD4, DPM1, ATP5F1C, RAD23B, KPNA2, MYH10, PPM1D, MARK3, TPR, PSMC5, SLC7A5, NUCLEOLIN, COPB2, KDM1A, ARPC4, HSPB8, NPM1, MRPL17, ZNF629, DLST, TRMT10C, CKAP5, CANX, DDX1, ARHGAP1, RPN2, PLRG1, IRS1, DDX54, TAOK2, CDK1, DDX21, TRIP6, PSMC6, ELOC, MYOF, USP5, WDR7, FKBP1A, GCN1, DDX20, NIPSNAP1, ARHGAP19, DUT, RNF2, MRPS23, IMP4, MRPL19, DYNC1I2, KIFBP, ALDOA, RBM25, RFC5, H1-2, RPL38, TFRC, MTHFD1, SNW1, MTHFSD, BUB3, CPT1A, RPL3, PRORP, CPSF7, MAP1S, DDX55, RABEPK, MRPS25, GOT2, AP3B1, DEK, PKN2, TRIM56, DECR2, LARS1, ELAVL1, MATR3, MAP4, MSI2, SLTM, TMPO, ILF3, RIF1, SEH1L, SLC25A11, PTBP1, HDLBP, TMED10, CCDC47, RPS9, MRPL37, PPFIA1, RPS12, ASF1B, RPS8, DLAT, AHSA1, PPL, DHX30, ZNF24, CCDC137, RING1, AURKA, TRIM25, UFD1, MPP7, CKAP2, PIAS3, RPL13, HSPD1, SSB, FAM120A, EEF2, PTRH1, GTPBP1, ZNF467, NSUN5, ATP5PF, TXNRD1, TPM4, ZFP91, PCNA, EEF1G, MTPAP, TNPO2, SEC23A, SND1, RPL30, HSPA4, PPP2R5C, RPS18, ADNP, MPHOSPH8, ACAA2, SLK, FARSB, RBM8A, INTS3, HNRNPA0, TPM3, ERP29, ADAR, NUP153, DCAF7, LARP1, ABCF3, RPS23, SETD7, HNRNPC, AFG3L2, HELZ2, PSMD13, FRG1, TYK2, MTCL2, MIF, RNPEP, HDAC1, NOM1, CHKB, RAN, MRPL45, UTP14A, RDX, PRPF19, XPO1, TJP3, SERBP1, MRPL14, MRPL10, NKRF, RPLP2, CUL1, GGH, CCT7, MCM4, RCC2, TEFM, PGAM1, AGO2, GDI2, ACTR3, TUFM, JUP, PRR36, UTP15, HNRNPUL1, PDCD2L, NAPA, PRPF3, ACAT1, CTR9, PRDX1, YBX2, SMC4, KARS1, EIF3L, REEP3, USP9X, HSPE1, CTBP2, EIF2B4, MBD3, DIP2B, EIF3B, FBXO22, RBM3, CBS, KTN1, AURKB, CDK9, HBS1L, UPF3B, MAPK1, PSMD7, NMNAT1, NXT2, PUF60, PRKRA, PRPF31, CCDC59, KIF5B, MRPS18B, ZNF593, YWHAH, PPP1CA, KIF20A, TMED2, NOSIP, API5, CAND1, STAG2, EPB41L5, RUVBL2, RPS11, KIF23, CUX1, HMGB2, EHHADH, NHERF1, ELOB, CPSF6, BUD23, CCDC124, SEC16A, NELFB, AK2, PUS1, TMED9, RPS21, CDH1, DYNLL2, CAPN1, MRM3, PSMD11, TEDC2, EIF3K, MAPK3, RPL11, TKT, NEK1, MRPL11, NAP1L1, PSMC1, NIFK, DSP, HLTF, SEC23B, MAP7, SPAG5, TPD52L2, DDX17, GNAS, PAF1, TLN1, MRPL48, EIF3A, AP3D1, MRPL16, SMNDC1, PRPF6, CCT6A, RTKN, EXOSC3, PHB1, RPL10, BYSL, CDC73, TXN, APEX1, MORC2, CS, PTCD3, XRN2, CORO1C, LAMA5, SYNCRIP, RPS19, RPL35A, TCOF1, VASP, MYH9, ATP2A2, GTF2E1, ASS1, ANXA4, EXOSC8, ZKSCAN1, SUB1, RCC1, MORF4L2, LSM14B, HNRNPH3, AIMP1, SLC25A6, DIDO1, POP4, RPL10A, HNRNPH2, PDCD6IP, PSMD12, UBE2S, PLK1, PFKP, ARF4, RAB3D, CD2BP2, ETFA, HSP90AB1, RPUSD3, ZMYND8, S100A16, DCTN2, SCAF4, SEMA3C, FTSJ3, RPSA, DDX27, IDH1, ATP5PD, SRPK1, CTTN, DIMT1, RO60, DHX15, PHC2, ARPP19, CHTOP, MTFMT, GET3, PSME2, SMARCC2, SMC1A, BPTF, GLOD4, SMARCD2, ELF1, YWHAB, AIMP2, COPG1, LIG3, SEC24A, CUTA, SHMT2, NAP1L4, XRCC5, PRDX6, UQCRC2, CHAMP1, PYCR1, NFS1, MCM3, P4HB, MRPS27, MCM5, TPI1, COPE, SAMD1, BAG6, MRPL40, DBR1, MSH6, LANCL1, LAMB1, RPL5, RAB5C, AHCY, COMT, DHPS, OGDH, HELLS, CBX6, NCAPD2, DCTPP1, ACTR2, PSMA5, AP3M1, CDV3, LRPPRC, SMC3, RPS25, ZC2HC1A, PFN2, CALR, EIF3D, GATAD1, TKFC, VWA8, NCBP1, DDOST, METTL17, FLNB, RPS16, PNKP, S100A13, CAPZA1, G6PD, LRRC59, NSF, MRPS22, RCN2, TARS1, ZNF148, SRSF6, TUBE1, MRPL12, DHX29, RBM42, RBM15B, GRB7, GLYR1, CDK2, CMAS, PSPC1, NFIC, RAB14, NOP14, SEC24B, DPP3, RPL12, STRAP, DDX3X, SEC13, DIAPH1, DDX47, NUF2, SNX18, PRDX2, URGCP, SRP14, SNRNP200, PFKM, DDX50, MOV10, OGA, TRA2B, SCYL1, XRCC1, MRM1, RBM23, PSME3, RBM33, CRIP2, RPL23A, NONO, CLNS1A, KRR1, CCT3, ATP5PO, PRPF4, CNOT1, EXOSC9, ARHGEF2, UHRF1, PSMD8, H4C1, PPP1R12A, TXNL1, ANXA6, CKAP4, FLNA, HMMR, DNPEP, RPS15A, MCCC2, SEPSECS, PGD, ACTR1A, CSNK1A1, PRMT1, FLAD1, HNRNPF, IDI1, EZR, SFN, PDK3, PSMB1, SNRPF, LDHA, HSPH1, MTHFR, SLIRP, GUF1, SLC1A5, MRPL46, COPS3, GAPDH, ECHS1, SF3B4, SNRPD2, NT5DC2, ABCF2, ATF7, PIAS2, WDR6, PFDN2, TALDO1, RALY, RMDN1, RAVER1, KHSRP, PSMA6, GRWD1, RANBP1, RPL36, BASP1, ABCE1, TFB1M, EHMT2, ZNF746, RPL4, MTA2, HACD3, CDC27, SLC25A5, GTF2I, MCRIP2, VCL, WDR11, HEATR6, PA2G4, CLIC1, RPS15, RNF114, CETN2, RPS13, DHX36, TP53BP1, SKP1, PCBP2, UNC45A, SRSF1, NUTF2, LRRC47, NPLOC4, PLCB3, H1-5, HSP90AA1, MRPL47, POGZ, RPS3, FDPS, TRIP12, TSLIG3B, GART, USF2, GAS2L1, RCOR1, ZNF512B, LSM14A, SNX1, HNRNPU, MRPL39, SF3B6, TOMM34, DHX38, EIF3G, COPS4, AP1G1, ALYREF, CACYBP, KIFC1, CDC42BPB, DNMT1, PSMD2, LARP7, MBD1, PTRH2, ASNS, PSMD6, SNRPD3, AIFM1, PHB2, ARHGDIA, HSP90B1, BCAS2, NSUN2, CHKA, ZC3H7A, PDAP1, ESYT1, PEBP1, VDAC2, C1QBP, PLCH1, RAD23A, FAM120B, CC2D1A, TRMT1L, GRHL2, ABI1, SPICE1, XRCC6, CYFIP1, PIN4, RBM14, RPS6, PSMA4, NCKAP1, EEIG2, U2AF2, UPF1, KIF4A, KIF2C, RBBP4, HSPA4L, ELOA, KRT18, PSMB5, DDX56, CAP1, PHF6, DNAJB1, EIF4A3, KIF22, TARDBP, IQGAP1, PDCD4, MORF4L1, UBA1, GTF2B, MRPL15, DARS2, SKIC8, ANP32B, ARPC2, FSD1, RREB1, SLX9, IMPDH2, SRFBP1, EIF2B1, CSDE1, COG3, RPS7, PPP2R5E, ARRDC1, ZNHIT6, EPCAM, GTPBP6, CDC5L, YWHAZ, AP1B1, EDC3, TRIM28, HNRNPDL, WDR5, HMGB3, U2AF1, POLR1A, MYL6, HMGA1, MRPL57, PRDX4, RSL1D1, H1-10, MRGBP, YBX1, PLEC, PLCD3, SEC24C, NUDC, GLO1, MRPL49, SMC2, PRMT5, GSR, SUPT5H, PRPF8, TFAM, TUBB, EPRS1, UGDH, CHCHD1, WDR77, EEF1B2, IDE, SYTL2, MRPL3, EIF4G1, PPP1CB, NTMT1, RPL31, DDX18, HMGB1, CAPZA2, VPS35, CLASP2, GTF2F1, RPL24, NASP, SNRPA, IRS2, CAPNS1, NUDCD1, ENO1, TOP1, VDAC1, G3BP1, STOML2, B3GALT6, SEC11A, AP1M1, CTNNA1, DAP3, LONP1, EIF3I, ZC3HAV1, IPO5, RPS20, EIF4E, SPINDOC, EIF3E, NOA1, AARS1, PC, MUS81, XPOT, DST, SF1, DNAJC13, NHSL3, ZNF316, RPS2, CSTB, DNM1L, PRDX3, BAIAP2L1, MBD4, TSEN34, TPT1, HSD17B10, MAP7D1, PSMD3, ACTN1, DRG1, POLR2H, CTNND1, PAICS, UBAP2L, RBM27, EIF4B, KPNB1, PPP2R1A, MTREX, CLTC, MCM7, PFKL, FBXO11, HNRNPA3, EIF3M, GTPBP10, PLCB4, IARS1, VAPA, PRRC2C, EFTUD2, MCM2, GTPBP8, PSME1, GNL3, NDC80, NTHL1, DHX9, SSRP1, IDH2, P4HA1, RPL34, NUSAP1, ECH1, APRT, MSH2, BAG3, AP1M2, SF3B2, MAPRE1, ECT2, MACROH2A1, ARL1, POLDIP3, MPHOSPH10, TAX1BP3, SORD, CLUH, GPD2, SDCBP, FARSA, PPA2, SACK1D, ATIC, EMG1, H1-4, SMARCA4, TRMT6, GTF3C1, TRMT112, CDYL2, ZNF579, MDH1, SPIN4, RPP25L, BRD4, PHC3, MRPL44, LMAN1, NUDT16L1, RPL19, HSPBP1, KLF16, PSMA2, AHNAK, RBM15, MYBBP1A, PARP1, CTCF, RRP12, SQSTM1, SF3B1, CCT4, PTGES3, DLG1, WBP11, RPP14, MRPS31, KIF18B, PRKCI, SMARCE1, CNDP2, ATP5F1B, BTF3, SMG8, SRBD1, DCK, DLD, NSUN4, PWP1, PNP
Column: ANIE-64-e202420149-s004.xlsx-MCF7-Gene_names

Genes (894): RPL23A, RPS7, TOR4A, MACROH2A1, DDX18, EEFSEC, PRPF4, FCN1, SNU13, NSUN2, SNRPB2, SRBD1, LTF, MMP9, SYTL1, MIOS, ATP5F1C, RPL7A, DGKG, PACSIN2, RPSA, HSPA5, CAVIN2, SNRPA1, PICALM, WDR7, MRPL11, PRKCA, ATP5F1B, CHMP1B, MAGED2, NOL6, SSRP1, HBA1, BNIP2, WASF2, AZU1, GMFG, PBRM1, SRP19, PUS7, SF3B1, SYNCRIP, HSD17B4, GTPBP4, MYL6, RASGRP2, PDGFB, FBXO11, SRP14, GTF3C4, SAP18, ABCF1, CAPZA2, RPN1, RO60, DNAJC9, LRRFIP2, MYH14, MORC3, TUBA8, SEC24B, MMRN1, PRPF8, ZMYND8, AP1M1, SRP54, FLNB, VWF, PRG2, RPS23, TMOD3, PARP12, PTCD3, MICU2, PTRH1, GZMH, GLYR1, MCCC1, CYFIP1, PPBP, MRPS30, THUMPD1, LARP7, NONO, EIF2S1, RPS20, FHOD1, HNRNPUL2, OSBPL8, DYNC1H1, IL16, XRCC6, MRPS7, KIF2A, FAU, RBBP5, EBNA1BP2, TNFAIP8, RPLP1, EIF3I, HYOU1, FCHSD1, BRIX1, ACTL6A, PRKCH, ISG20, GZMM, MRPL23, RPL6, PTK2, PRKDC, STX11, STOM, MICU1, DDX24, DRG2, DSC1, ALDH3B1, DOCK11, ARMCX3, BTF3, RPS13, CBX3, SNRPE, PABPN1, RPS17, JAK1, EPX, PPP2R2A, RPS3A, ATP2A3, CHKB, RPL3, CFH, EEF2, CC2D1A, GTF2B, RPL34, SUCLG1, SRSF1, SMC3, MPO, CBL, PRPF40A, NOP58, POP1, DSP, CPSF7, SNRPC, HNRNPUL1, RPL27A, HNRNPA2B1, SNRPD2, CTCF, AZGP1, MRPS31, SAMHD1, FGB, ATP6V1D, TCP1, SRSF4, WDR37, MAGT1, TUBA4A, SRP68, TMOD2, PRPF6, FAM120A, DDX3X, GTF2I, PRKCB, MYL9, RPL28, ABT1, COPB2, FMNL1, HBS1L, BRK1, TUT7, MAP7D1, DCK, RPL7, NAT10, SSB, RECQL, H1-5, OSBPL3, AP1G1, SUB1, HADHB, RPL24, HSPA8, S100A4, CHID1, CCDC124, SLC25A1, PLEKHO1, MRPS15, RTCA, PF4, SERPINB1, RPS21, GP1BB, NIBAN3, HNRNPR, TBC1D10C, CDC42, MRPS28, RPL13A, MYO1G, MRPL28, AP1B1, SNX18, MRTO4, DOK2, CPT1A, TRMT6, DHX57, MRPL19, RPL12, TSLIG3B, DDX27, ASCC3, TAGLN2, RPL36, RASA1, WDR5, ILK, RPS27L, STAU1, TBC1D10B, SRSF2, CHIT1, DDX21, MRPS34, SETDB1, ARPC4, ATAD3A, MATR3, PHAX, MECP2, SSR4, SF3B3, H1-2, STAU2, FOXK1, CDC5L, RFC5, HMGB2, GSDMD, NSUN4, NOL10, MRPL38, RPLP2, AGO1, SPTBN1, DDX5, PNPLA6, LYZ, HNRNPF, CLTC, ABI1, RPL32, QSOX1, EIF6, GRK5, PRKCD, WBP11, FLNA, MRPL17, LSP1, HADHA, MRPL2, EZR, MRPS22, ZC3H11A, LDHA, VCAN, PLBD1, TOE1, PRPF31, PARP10, MSN, PPIB, SRSF3, MCAT, RPL37A, MRPL4, ILF3, AP3B1, DKC1, JAK3, RASSF2, SEC61B, RPL10A, MRM1, CFAP410, WDR1, PPP2R1A, URGCP, YWHAZ, STRN, RPS27A, RPS15A, AP2B1, DHX15, RSU1, LANCL2, PRAM1, NOP2, WDR44, SCAF4, APOBEC3G, PLD1, MRPL13, CP, CSNK2B, S100A8, SRSF7, PITPNM2, PARVB, HNRNPU, MRPS9, RANBP2, TC2N, YWHAB, RPS3, RASA2, SLTM, SEC24A, ARG1, RPS10, TIMP3, NCKAP1, CPSF6, U2AF1, PURA, POGK, OSBPL7, RPL9, PITPNM1, NXF1, GNLY, MYBBP1A, RNASE6, ANXA1, ARHGEF1, RPL22, MAPK1, PDCD4, MRPS35, POLR1E, PLRG1, MOV10, RTRAF, UBTF, PHF5A, EEF1G, XRCC5, RPP40, FN3K, F5, GRN, SMARCA5, PPAN, HPSE, LMNB1, RASA3, TPM4, FUS, YBX1, MEPCE, HSP90AB1, LRRC59, NCBP1, RPP14, TNIK, RPP30, NACA, PNKD, POP4, WDR55, NEXN, GADD45GIP1, HNRNPC, RPL14, GP9, S100A12, DAXX, DEK, PLEKHG3, DPM1, CORO1C, CAPZB, HBB, PA2G4, PDAP1, LCP1, EIF3L, VAV1, RPL11, HNRNPL, HNRNPA3, PRF1, TPP1, EIF4A3, MRPS2, RPS9, TRANK1, RACK1, FLII, ARRB2, SAMD9L, SERPINE2, LTBP1, ELANE, MRPS26, TOP2B, ZNF346, EMILIN2, DDX1, WDR6, RBM15, ARHGAP45, ETF1, BMS1, CTSD, PUM3, WASHC5, CHI3L1, BTF3L4, KCTD12, CYFIP2, LRRC47, TAOK3, GRK6, PDCD11, UBE2O, LCN2, CHKA, SUPT4H1, USP9X, METTL17, RBM39, PTPN6, PCCB, WDR24, TBC1D10A, RPP25, IQGAP1, WDR18, HDAC1, VIM, DOCK8, MRPL21, RSL1D1, EMG1, DAP3, PDIA5, MYO5A, SNRPA, RPL10, KRR1, GMIP, AP3D1, PGLYRP1, DMXL1, FN3KRP, PLG, ARHGAP9, RNASE3, ARHGAP4, DIP2B, PNN, MRPS18B, PPP1R12C, PDK1, AP2S1, RPS11, TEP1, CFP, ITGB3, NCKAP1L, NOP56, DIMT1, MRPS27, PACS1, TGFBI, TRA2A, MRPL12, RPL17, EPB41L3, PADI4, TRA2B, SNRNP200, YTHDC2, SLC25A20, CFAP20, SERPINB9, PPIA, CHMP4A, SFPQ, YTHDC1, PRPF3, PRKRA, RPS4Y1, PKN1, ERI3, CTSW, RRP9, SERBP1, AIF1, SLC25A3, RPL38, EIF2S2, ZNF512, IDUA, DEF6, COPA, USP39, MNDA, HDGF, SART3, EPB41L2, SNRNP70, TUBB, GTPBP1, H4C1, ANGEL2, POC1B, CALD1, RPS6, TFB1M, RPL8, ACTN1, DNAJA2, TLN1, RPL5, FGA, TSR1, ACIN1, PLCB3, RPL35A, PURB, RPL19, HP1BP3, BCKDHA, RPS4X, TNFSF13, SKP1, MRPL41, EPB41, DHX9, DGKA, APOBEC3F, PKM, UPF1, SUPT16H, TRMT10C, MAP4K2, SLK, PPP1R12A, CAPN1, CHLSN, SHMT2, NHP2, SDCBP, TP53RK, RRP8, F13A1, VCL, SARS2, RPS2, TFAM, IQGAP2, SIRT7, MRPL44, SEC24C, NAP1L1, EIF3A, RPS19, G6PD, RUVBL2, RPS15, EIF3F, ZC3HAV1, MRPL20, DNMT1, RPS24, MRPS23, DDX17, GZMK, GTPBP10, DDX50, TEFM, RPL23, ATP5PO, MRPS18A, DOK1, STXBP2, STK10, TPM1, ADAR, SMC1A, SYTL4, BDNF, RPS12, FGL2, RPS28, CCT8, SLC25A5, CTSG, RPL15, PRCP, MRPL39, GTPBP2, ACTR3, H1-10, WDR12, SRP9, RPS8, EHMT2, PRDX6, FN1, FARSB, PXK, MRPL45, RPP38, COPB1, SRSF6, NPM1, PABPC4, TPM3, PPP1CB, HSPD1, PRP4K, APOBEC3C, AGTPBP1, NOP10, CEP131, BPI, CHMP5, ITGA2B, ARRDC1, KARS1, TSLIG3C, BRD1, SUPT6H, NOL9, SERPINB6, MRPL15, MICAL1, ATP5F1A, NAA15, TOP1, WASHC4, FGG, C18orf21, NMT1, CMAS, CDA, RPL18A, AKAP8L, GAR1, EIF3B, EHMT1, CAPZA1, RASSF1, SQOR, RPL31, SEC23A, LRRC8A, SRSF10, SGPL1, SNX9, SRP72, SELP, RTCB, BUD31, B3GALT6, LRRC8C, MRPL9, RPL35, SRPK1, ATP6V1F, GZMB, TYK2, GAPDH, U2AF2, DBN1, HCLS1, SEC23B, SNX20, SPIN1, RPS14, LBR, ZFR, CARMIL2, ACAA2, OAS3, CHMP4B, SLC25A12, MARK2, PLCG2, H1-0, PIP5K1C, DDX10, ARPC2, DHX30, DSG1, ARHGAP18, CASP14, DOCK2, RASAL3, MAP4K4, RPL7L1, PCCA, UNC45A, ACOT9, ACACA, THYN1, MAP4K1, PC, COPE, FCF1, POGZ, SEH1L, HSPA9, RBM8A, LARP1, SMARCAL1, DNAJC13, RNPS1, PSD4, ELAVL1, PRTN3, SNRPF, CUTA, ASAP1, GTF3C5, PLEC, SLFN14, RPP25L, AP2M1, AP3M1, GZMA, DDX23, HNRNPH1, DDX60, LRRK2, SNRPD3, TMA16, SLC25A11, ACTR2, SF3B2, ARPC3, MTFMT, ABI3, OSBP, IWS1, SUPT5H, PRSS57, NAP1L4, DDX55, NFS1, MRPS5, DIPK2A, VASP, NSUN5, CCT2, MRPL49, RALY, MYO1C, CLU, PPIH, HSD17B10, CHMP7, WIZ, RPS16, SRSF5, GRWD1, CHMP2A, FERMT3, DGKZ, TUBB1, HMGB3, PELO, ADAP2, CORO1A, OPHN1, TBL2, DDX47, MRPL3, MRPL37, SH3BGRL3, NUDT16L1, SRPK2, NLRP1, DENND3, XAB2, MYO1F, CFL1, SNRPD1, RPS25, RFC4, NUDT21, RPL18, PRDX2, STK4, SPTAN1, PDK3, LUC7L2, GTF3C1, PUS1, PABPC1, FAM120B, FBL, MINK1, NAA10, CDC40, RPS18, DBNL, OASL, JUP, FARSA, TERF2, PES1, MRPL24, MRPL14, MCCC2, TCERG1, VTN, PIP4K2A, SNRNP40, AP2A1, DDX54, MRPS25, TRMT61A, RBM28, RPL4, RPS29, SIN3A, PWP1, ASH2L, LUC7L3, RPL27, MRPL22, RPL21, EIF3E, EFHD2, JAK2, EMILIN1, TRIM22, HNRNPD, OGFR, AKAP8, AATF, RUVBL1, SERPINB8, TUFM, PQBP1, MYO18A, RPS5, SYTL2, MYH9, TXNIP, SBNO1, PLEK, ABCF2, ARPC5, MRPL47, RPL30, DMTN, DDX6, GTF3C2, DENND2D, EFTUD2, DIP2A, HNRNPM, TGFB1, S100A9, QTMAN, ILF2, RPL13, RCC2, ESYT2, LRRC8D, NUCLEOLIN, ACTN4, ARPC1B, TAOK1, IQSEC1, DDX52
Column: ANIE-64-e202420149-s004.xlsx-PBMC-Gene_names

Paper: PMC11811597
